Gene lists read by software from the paper's tables and supplementary files (Rummagene). Names were converted to human gene symbols, whatever the organism studied; row order is not kept.

Genes (9): CDK6, PCNA, FHIT, GAPDH, STAT5B, CDKN1B, NCBP1, CDK2, CDK4
Column: 41375_2025_2661_MOESM1_ESM.pdf-0-DCPS

Paper: PMC12310507
